Paper: PMC11955259
Source: Rummagene, which extracts columns of genes from supplementary tables. Genes are given as human symbols even where the study used another organism, and not in the table's order.

Column: JGM-27-e70018-s001.docx-5-HGF
Genes (7): PTGES, HGF, RPLP0, IL17A, IL4, IL10, IL13
